Gene lists read by software from the paper's tables and supplementary files (Rummagene). Names were converted to human gene symbols, whatever the organism studied; row order is not kept.

Genes (8): BAD, BAX, BID, BIK, BCL2L11, BAK1, CAD, AIFM1
Column: 2093-6966-v20-n03-158.nxml--Abbreviation_s
Caption: intrinsic pathway proteins, along with their common abbreviations, and have stated their roles in **Table 3**  Some of the proteins involved in the mitochondrial pathway, along with their roles and abbreviationsAIFApaf-1Bcl-2, Bcl-10BADBAGBAKBAXCaspase-9IAPCADBIDBIKBIMBlk

Paper: PMC5633668
